Source: Rummagene, which extracts columns of genes from supplementary tables. Genes are given as human symbols even where the study used another organism, and not in the table's order.

Genes (95): AFP, AGR2, ANO3, ARHGAP42, ATP1A2, BAIAP3, BAMBI, BPIFB4, CA4, CALB1, CALB2, CCDC68, CCDC85A, CDCA7L, CEMIP2, CHGA, CHI3L1, CIMAP1C, CLMP, CSMD3, DCN, DGAT2, DPP6, EFEMP2, EIF1AY, FAM107A, FMOD, FOXL2, FREM1, FSHB, FZD7, GALNT13, GPC3, GRIA3, GRP, HP, HSD11B1, ID1, IGDCC4, IGFBP3, IL13RA2, KCND1, KCNN3, KDM5D, KDR, L3MBTL3, LAMA1, LAMC3, LGR6, LHX3, LRRC3B, LTF, MAGEL2, MAPK12, MCC, MGP, MYO5C, NDRG1, NLGN4Y, NOX4, NR5A1, PAQR8, PENK, PLCB1, PSRC1, RAI14, RBP4, RFX4, RNF175, RPS4Y1, RSAD2, RTN4RL1, S100B, SHANK2, SLC27A2, SLC6A14, SLC7A11, SLPI, SPAG5, SPARCL1, TAFA5, TBC1D4, TESC, TMEM190, TMEM45A, TMPRSS6, TNR, TPH1, TRIL, TSHZ2, TTC22, UNC5D, VEPH1, WNT4, ZBBX
Column: supplementary_table.xlsx-Table_S2-Unnamed_0

Paper: PMC11227052
